Gene lists read by software from the paper's tables and supplementary files (Rummagene). Names were converted to human gene symbols, whatever the organism studied; row order is not kept.

Genes (5): CDK1 GATA2 SNAI2 RAF1 PLK1
Column: cancers-13-03757.nxml--Genes
Caption: are divided. The Ras family includes 36 proteins arranged in 6 subfamilies (reviewed in **Table 1**)  Members of Ras-GTPase family, functions, and its implications in cancer. Ras-GTPase family is formed by 6 subfamilies (RGK, RAL, RAP, RAS, RHEB and RIT), most of them implicated on development and progression of several types of cancerRGKRALRAPRASRHEBRIT

Paper: PMC8345156
